Paper: PMC12648887
Gene lists read by software from the paper's tables and supplementary files (Rummagene). Names were converted to human gene symbols, whatever the organism studied; row order is not kept.

Column: 40478_2025_2140_MOESM2_ESM.xlsx-Suppl_Table_2_NGS_panel-Supplementary_Table_2_NGS_panel
Genes (85): ACVR2A AKT1 AKT2 AKT3 APC ARID1A ARID1B ARID2 BCOR BRAF BRCA2 BRPF1 CDH1 CDK6 CHD7 CREBBP CSNK2B CTDNEP1 CTNNB1 DDX3X DGCR8 DICER1 DROSHA DYNC1H1 ELP1 EZH2 FBXW7 GABRG1 GFI1 GFI1B GLI1 GLI2 GPR161 GPS2 GSE1 HDAC2 IDH1 KBTBD4 KDM3B KDM6A KDM6B KMT2C KMT2D LDB1 LRP1B MED13 MLH1 MSH2 MSH6 MYC MYCN NCOR2 NEB PALB2 PDE4A PIK3C2G PIK3CA PIK3CB PIK3R1 PIK3R2 PMS2 PPM1D PRKACA PRKAR1A PTCH1 PTEN RB1 SMARCA4 SMARCB1 SMARCC2 SMARCD2 SMO SNCAIP SUFU TBR1 TCF7L2 TERT TP53 TRRAP WNT2 WNT2B WNT6 XPO1 ZIC1 ZMYM3
